Paper: PMC5024660
Source: Rummagene, which extracts columns of genes from supplementary tables. Genes are given as human symbols even where the study used another organism, and not in the table's order.

Column: raon-2016-0031.nxml--Gene
Caption: of the investigated polymorphisms in patients with HCTC, HCTA and HCTN are shown in **Table 3**  Genotype frequencies in patients with Hurthle cell neoplasmsSOD2CTTTCATGPX1GSTP1AGGGGSTM1Gene deletionGSTT1
Genes (6): GSTP1, GSTT1, CAT, GSTM1, SOD2, GPX1
